Paper: PMC11630822
Source: Rummagene, which extracts columns of genes from supplementary tables. Genes are given as human symbols even where the study used another organism, and not in the table's order.

Column: elife-92672-fig6-data1.xlsx-NK_C1_vs_ALL_Signature-NK_C1_vs_ALL_Signature
Genes (13): KLRB1, LCK, CD7, NKG7, TNFRSF18, GZMA, PTPN22, TMIGD2, IL2RB, HOPX, CD247, CD96, CTSW

Column: elife-92672-fig6-data1.xlsx-cDC1_vs_ALL_Signature-cDC1_vs_ALL_Signature
Genes (19): CCSER1, XCR1, TLR10, DNASE1L3, HLA-DOB, P2RY14, ENPP1, CLNK, GCSAM, CLEC9A, SERPINF2, MCOLN2, ASB2, IDO1, PPM1J, P2RY6, ZNF366, BTLA, FLT3
